Paper: PMC11929800 (part 3 of 5)
Gene lists read by software from the paper's tables and supplementary files (Rummagene). Names were converted to human gene symbols, whatever the organism studied; row order is not kept.

Column: 41467_2025_58159_MOESM17_ESM.xlsx-Sheet1-Unnamed_5
Genes (1702): A3GALT2, AAMDC, ABCA13, ABCA2, ABCB9, ABCC3, ABCD2, ABCG1, ACAD9, ACADL, ACAN, ACE, ACKR4, ACOT11, ACP4, ACSF3, ACSL1, ACTG2, ACTR3B, ADA, ADA2, ADAM12, ADAM33, ADAMTS14, ADAMTS15, ADAMTS17, ADAMTS2, ADAMTS20, ADAMTS7, ADAP1, ADARB1, ADARB2, ADAT3, ADCY4, ADCY7, ADCY9, ADD1, ADD2, ADGRA1, ADGRA2, ADGRB1, ADGRB3, ADGRD1, ADGRG6, ADGRL1, ADNP2, ADORA3, ADPRHL1, AFG2A, AGAP1, AGAP3, AGAP5, AGBL1, AGBL4, AGPAT4, AHDC1, AHNAK2, AHRR, AIRE, AJM1, AKAP13, AKNA, ALCAM, ALDH1B1, ALDH3A1, ALMS1, ALOX5AP, AMBP, AMDHD1, AMPD3, ANGPTL2, ANGPTL6, ANK1, ANK2, ANKFN1, ANKHD1, ANKRD11, ANKRD13B, ANKRD13D, ANKRD27, ANKRD30BL, ANKRD35, ANKRD46, ANKRD60, ANKRD9, ANO8, ANPEP, ANTXR1, ANXA8, AOPEP, AP1M1, AP2A1, AP3D1, APAF1, APCDD1L, APOBEC1, APOBEC3D, APOBEC3G, APPL2, AQP12A, AQP2, AQP3, ARAP2, ARAP3, ARHGAP12, ARHGAP32, ARHGAP39, ARHGAP44, ARHGAP8, ARHGEF17, ARHGEF18, ARHGEF37, ARID1B, ARID5A, ARL11, ARL4C, ARMC8, ARMH3, ARRDC1, ASB13, ASB7, ASCC2, ASCL2, ASGR1, ASIC1, ASPG, ASPRV1, ASS1, ATAD3A, ATF2, ATG4C, ATM, ATP10A, ATP11A, ATP12A, ATP2A1, ATP2A3, ATP2C2, ATP5F1C, ATP6V0A2, ATP7B, ATP9A, ATP9B, ATXN1, AUTS2, AXIN2, B3GALT5, B3GNT3, B3GNT7, B4GALNT4, B4GALT2, BAG3, BAHCC1, BAIAP2L2, BANP, BARHL1, BAZ2B, BBS1, BCAM, BCAS4, BCL11B, BCL7A, BCR, BECN2, BEGAIN, BEND7, BHLHA9, BICRA, BID, BIK, BNIP3, BOD1L2, BOK, BRD1, BRI3BP, BRSK2, BTBD16, BTBD17, BTBD2, BTG4, BTRC, C10orf62, C12orf43, C12orf60, C14orf132, C16orf54, C16orf95, C19orf12, C1QB, C1QTNF8, C1S, C1orf167, C20orf203, C2CD2L, C2CD4C, C2orf76, C2orf78, C2orf81, C6orf120, C8G, C8orf90, CA5A, CAB39, CAB39L, CABLES1, CABP7, CACNA1A, CACNA1S, CACNG2, CACNG4, CACNG7, CALCB, CALML5, CALR3, CAMK1, CAMK1D, CAMKMT, CAMSAP1, CAMTA1, CAPN9, CAPZB, CARHSP1, CARNS1, CARS2, CASP14, CASZ1, CAVIN3, CBR4, CBX2, CBX7, CC2D1A, CCDC12, CCDC124, CCDC150, CCDC28A, CCDC42, CCDC57, CCDC88C, CCNE1, CCNJL, CCNP, CD160, CD163L1, CD300LG, CD34, CD40, CD46, CD6, CD79A, CD82, CDADC1, CDC27, CDC37, CDC42BPB, CDC42BPG, CDC42EP1, CDC42EP4, CDH10, CDH13, CDH4, CDHR3, CDK18, CDK19, CDKAL1, CDKL4, CDKN3, CDYL, CEACAM19, CELA2A, CELA2B, CELSR1, CELSR2, CEMIP, CENPO, CEP104, CEP112, CEP162, CEP192, CEP295NL, CEP57L1, CEP97, CERCAM, CERK, CETP, CFAP144, CFAP44, CFAP46, CFAP74, CFAP77, CFAP97D2, CGB5, CHD7, CHMP1A, CHPT1, CHRD, CHST11, CHST12, CHST15, CHST3, CHST8, CHSY1, CIBAR2, CIROZ, CITED4, CKM, CLASRP, CLDN23, CLDN24, CLEC16A, CLIC6, CLIP2, CLK4, CLMN, CLSTN2, CLVS2, CMIP, CMTM3, CNGB1, CNN1, CNOT10, CNST, CNTN1, CNTN3, COL16A1, COL22A1, COL24A1, COL26A1, COL4A1, COL4A2, COL6A1, COL6A5, COL9A2, COL9A3, COMMD10, COQ8A, CORO2A, CORO2B, COTL1, COX10, COX6B1, CPEB3, CPNE7, CPNE9, CPSF1, CPSF4, CPSF4L, CPT1A, CPT1B, CRAMP1, CRB1, CRB2, CREB3L3, CREBBP, CRHBP, CRISPLD2, CRMP1, CRTC1, CRTC3, CRYBG2, CRYL1, CSF1, CSF1R, CSGALNACT1, CSMD1, CSNK1D, CSNK1G2, CSRP1, CTBP2, CTNNA2, CTNND1, CTSZ, CUEDC1, CUL3, CUX1, CUX2, CWC27, CYB561, CYP2S1, DAB1, DAB2IP, DBX2, DCBLD2, DCC, DCPS, DCST1, DCTD, DDX1, DDX23, DDX54, DENND2B, DEPDC1B, DEXI, DFFB, DGKD, DGKZ, DHCR7, DHODH, DHRS3, DHX30, DHX37, DIDO1, DIPK1C, DISC1, DISP1, DLG2, DLGAP1, DLGAP4, DMAC1, DMBT1, DMTN, DNAAF5, DNAH14, DNAH2, DNAH5, DNAJC5B, DNAL4, DNASE1L2, DND1, DNER, DNM2, DNM3, DNMT1, DNMT3A, DOCK1, DOCK4, DOCK9, DOHH, DOK2, DOK6, DOP1B, DOT1L, DPF3, DPH1, DPP10, DPP6, DPYSL5, DRD5, DSC2, DST, DTNB, DUS1L, DUSP16, DUSP29, DYNLRB1, DYRK1A, EBF4, ECHDC3, EDAR, EDARADD, EDIL3, EDN1, EEF2K, EFCAB8, EGFL7, EIF1B, EIF3B, EIF5A2, ELFN1, ELFN2, ELK3, ELL, ELN, EMID1, EML5, ENDOV, ENG, ENTPD6, EP400, EPB41L3, EPB42, EPHA8, EPPK1, EPS15, EPSTI1, ERG, ERICH1, ERN1, ESR1, ESRRB, ESYT2, ETHE1, EVI5L, EXD3, EXOC2, F13B, F2, FADD, FAIM, FAM110B, FAM114A2, FAM120AOS, FAM131B, FAM135B, FAM170B, FAM193A, FAM193B, FAM222A, FAM229B, FAM234A, FAM25A, FAM53A, FAM78B, FANCA, FARP2, FARS2, FARSA, FBLIM1, FBLN1, FBLN2, FBN3, FBP1, FBRSL1, FBXL22, FBXL7, FBXO33, FBXW5, FCHO1, FCRL2, FDXR, FERMT3, FGD3, FGD4, FGD5, FGF3, FGF5, FGFBP2, FGFR2, FGFR3, FGFR4, FHDC1, FIG4, FKRP, FLNB, FLRT1, FLT4, FMN2, FN3KRP, FNDC11, FOXE3, FOXK1, FOXK2, FOXL2NB, FOXN3, FOXN4, FSCN1, FSD1L, FUBP3, FUOM, FUT3, FXYD7, FZD2, FZD7, FZD9, FZR1, GABRA2, GABRA5, GABRB3, GABRP, GAD1, GAK, GAL, GAL3ST2, GALNT17, GALNT2, GALNT6, GALP, GAN, GARIN6, GAS2L1, GAS6, GAS7, GASK1B, GATA4, GATAD2A, GBGT1, GBP5, GCN1, GDF11, GDPD3, GFAP, GFI1, GFOD2, GFPT2, GFRA2, GGA3, GGT5, GIT1, GJA10, GJC2, GLG1, GLI4, GLIS1, GLMN, GLRA1, GLRX3, GLS, GLS2, GLT1D1, GLT6D1, GLT8D2, GLUD1, GLYAT, GMDS, GMEB2, GNA11, GNA12, GNG7, GNMT, GNPDA1, GOLGA3, GOLM1, GPATCH3, GPC2, GPC5, GPC6, GPER1, GPIHBP1, GPM6A, GPNMB, GPR12, GPR137B, GPR157, GPR15LG, GPR25, GPR37L1, GPR55, GPX4, GRAMD1A, GRAMD2A, GRB10, GREP1, GRID2IP, GRIK3, GRIK4, GRIK5, GRK5, GRK7, GRM2, GRM5, GRWD1, GSG1L, GSG1L2, GSK3A, GSTP1, GTF2H5, GTF3C1, GTSE1, GUCY2D, GUSB, GYS1, HAGH, HAPLN4, HCN2, HCRTR2, HDAC4, HDAC7, HDLBP, HECTD2, HECTD3, HELZ, HEMGN, HEPACAM, HEXD, HGSNAT, HHIPL1, HIF1AN, HIKESHI, HIPK2, HMCN2, HMGCR, HMGCS1, HNF1A, HPD, HRH3, HS2ST1, HS6ST1, HS6ST3, HSD17B3, HSF1, HSPA12B, HSPG2, HTD2, IDH3A, IDI2, IDUA, IFITM10, IFITM5, IFNL4, IFT140, IFT54, IGDCC3, IGDCC4, IGF1R, IGFBP4, IGHMBP2, IKBKB, IL17REL, IL20RB, IL31, ILF3, IMPG1, INHBB, INO80, INPP5A, INPP5D, INPP5F, INPP5K, INPPL1, INTS15, INVS, IPPK, IQCB1, IQGAP3, IQSEC1, IRAK1BP1, IRAK2, IRF2, IRF2BP2, IRGM, ISG15, ISL2, ISOC2, ITGA2B, ITGAE, ITGB1, ITIH5, ITM2C, ITPKB, ITPKC, JAKMIP1, JAKMIP3, JCAD, JDP2, JPH3, KANK1, KATNIP, KAZN, KCNA5, KCNA7, KCNE1, KCNF1, KCNG2, KCNG4, KCNH2, KCNH3, KCNIP1, KCNJ11, KCNN1, KCNT1, KCTD15, KCTD6, KCTD7, KDM4B, KHDRBS2, KIAA0232, KIAA0319L, KIAA1671, KIF12, KIF13B, KIF17, KIF1A, KIF7, KIFC3, KIRREL3, KLHL26, KLHL36, KLK9, KMT2C, KNDC1, KREMEN2, KRT13, KRT8, KRTAP10-1, KSR1, LAMC3, LANCL2, LAPTM5, LARGE1, LASP1, LATS2, LDLRAD4, LEFTY1, LETM1, LGALS3BP, LHFPL2, LHX2, LIAT1, LINGO3, LIPC, LITAFD, LLGL1, LMF1, LMNA, LMX1B, LNX1, LNX2, LOXL2, LPIN1, LPIN3, LPP, LRIG1, LRP1B, LRP5, LRRC15, LRRC20, LRRC30, LRRC38, LRRC45, LRRC4B, LRRC63, LRRC75B, LRRK1, LRRTM4, LSM4, LTBR, LY6D, LZTS3, MACROD1, MACROD2, MAD1L1, MAEL, MAFF, MAG, MAGI1, MAL, MAML1, MAN1C1, MAN2C1, MAP2, MAP3K10, MAP7D1, MAPK8IP2, MAPK8IP3, MAPKAPK2, MARCHF2, MARCHF3, MARCKSL1, MAST1, MAST2, MATCAP2, MATN1, MB, MBD3, MBP, MC5R, MCCC1, MCF2L, MCHR2, MCM2, MCM5, MCRIP1, MCUR1, MDGA1, MDH2, MECOM, MED25, MED27, MEF2C, MEGF8, MEIOSIN, MEIS1, MELTF, METTL22, METTL2A, METTL8, MGMT, MICAL3, MIGA2, MINK1, MIOX, MIS18A, MKX, MLST8, MLYCD, MMAB, MMP21, MMRN1, MN1, MOBP, MON1B, MORN1, MOV10, MOV10L1, MOXD1, MPL, MRGPRF, MRGPRX2, MROH1, MRPL28, MRPL3, MRTFB, MS4A18, MSI1, MSI2, MSRA, MT1X, MTCL1, MTCL2, MTFR1, MTRES1, MTSS1, MUC5B, MVK, MVP, MXRA7, MXRA8, MYBL2, MYBPC3, MYBPHL, MYH14, MYH9, MYL10, MYO15A, MYO18A, MYO18B, MYO1C, MYO3A, MYO3B, MYO9B, MYRF, MYT1L, MZB1, NAA40, NACC2, NADSYN1, NARS2, NAT10, NBEA, NBL1, NCAM2, NCBP3, NCK2, NCKAP1, NCKIPSD, NCLN, NDRG4, NDUFB9, NECAB2, NECTIN4, NEK11, NETO2, NF1, NFAM1, NFAT5, NFATC2, NHLRC1, NIBAN3, NICOL1, NIPA2, NIPAL3, NIPAL4, NKAIN1, NKX6-3, NLGN1, NLRC5, NMT1, NOL12, NOL9, NOSIP, NOTCH1, NOTCH3, NPAS2, NPAS3, NPEPPS, NPRL3, NPY, NR1D2, NR1I2, NR2E1, NR2E3, NRBP2, NRG1, NRIP3, NRN1, NRXN3, NSD1, NSUN7, NTM, NTN1, NTNG2, NTRK3, NUAK2, NUDT14, NUP155, NUP210, NUP210L, NUP42, NXN, NXNL2, OAF, OAT, OBSCN, OCM2, ODAD1, OGDH, OGFOD3, OLFML2A, OLFML2B, ONECUT3, OPLAH, OPTC, OR2V2, OR6B2, OR8B3, ORAI2, OSBPL2, OSBPL9, OSM, OSTM1, OTOF, OTULIN, OVOL1, P2RX3, P2RY2, P4HB, PABPC1L, PABPC4, PACC1, PACRGL, PACS2, PADI2, PADI4, PADI6, PAG1, PAK4, PALD1, PALS2, PANX2, PAOX, PAQR8, PARD6G, PARP1, PARP12, PAX8, PBX3, PC, PCBP3, PCDH1, PCDH9, PCGF3, PCID2, PCNT, PCNX1, PCNX2, PCSK4, PCSK6, PDE10A, PDE1C, PDE4D, PDE6G, PDGFRL, PDHX, PDIA4, PDLIM3, PDLIM7, PDPK1, PDZD2, PEAK1, PEX14, PFKFB3, PFKFB4, PFKP, PGBD2, PGBD5, PGLS, PGM2, PHF3, PHLPP1, PIEZO2, PIF1, PIGV, PIK3R5, PINLYP, PIP5K1C, PISD, PITPNM3, PKD1L2, PKN3, PKP1, PLA2G2A, PLA2G4D, PLCG1, PLCG2, PLCH2, PLCL1, PLD2, PLD5, PLEC, PLEKHA7, PLEKHG1, PLEKHH3, PLEKHN1, PLIN4, PLLP, PLOD1, PLPPR2, PLXDC1, PLXNA4, PMEPA1, PNMA8B, PNPLA3, PNPLA5, PNPLA6, POGLUT3, POLA2, POLN, POLR2F, POLR3A, POT1, PPARD, PPARGC1B, PPIG, PPL, PPM1H, PPM1J, PPP1R12C, PPP2R2D, PPP4R1, PPP6R2, PRAMEF20, PRDM10, PRDM2, PRELP, PREX1, PRKAG2, PRKAR1B, PRKCE, PRKCZ, PRKDC, PRKN, PRM3, PRMT7, PRND, PROX1, PROZ, PRPH, PRPH2, PRR5, PRR5-ARHGAP8, PRSS35, PRSS54, PRSS56, PSCA, PSD4, PSEN2, PTCH1, PTCH2, PTGER3, PTGES, PTGIR, PTH1R, PTPA, PTPN11, PTPN21, PTPN23, PTPN4, PTPRF, PTPRG, PTPRN, PTPRN2, PTPRS, PUS10, PYCR1, PYGB, PYY, QRFP, QRICH2, R3HDML, RAB11FIP4, RAB21, RAB23, RAB3C, RAB3GAP1, RAB40C, RAB6C, RABEP1, RAC2, RAD51B, RAD52, RAD9A, RADIL, RAG1, RALGPS2, RAMP1, RAMP3, RAN, RANBP1, RANBP9, RAP1GAP2, RAPGEF2, RAPSN, RASA3, RASAL3, RASD2, RASGEF1B, RASGEF1C, RBBP8NL, RBFOX3, RBM19, RBM33, RBM44, RBM47, RCAN1, RCC1L, RCOR1, RCOR2, RETREG1, REX1BD, REXO1, RFLNA, RFNG, RFX1, RGL3, RGS3, RHBDF2, RHBDL3, RHPN2, RIMBP2, RIN3, RIOK1, RLBP1, RMC1, RMI2, RNASET2, RNF11, RNF112, RNF113B, RNF115, RNF126, RNF130, RNF157, RNF213, RNF216, RNPEP, ROPN1L, ROR2, RP1L1, RPAP2, RPL38, RPS6KA2, RPS6KA4, RPTOR, RRM2, RRP1B, RSPO4, RTL10, RTN1, RTN4RL1, RTRAF, RUBCNL, RUNX1T1, RXRA, RYR1, RYR3, SACK1F, SAMM50, SARDH, SBK1, SBK3, SCAPER, SCARB1, SCN4A, SCNN1G, SDC3, SDK1, SDK2, SDR42E2, SECISBP2L, SECTM1, SEL1L, SELL, SEMA3G, SEMA4D, SEMA5B, SEMA6C, SEPTIN5, SEPTIN9, SERGEF, SERPINB8, SERPINB9, SERTAD2, SETD1A, SETD2, SFMBT2, SFSWAP, SFTPB, SGF29, SGK2, SGSM1, SH2B2, SH2D3C, SH3BP4, SH3BP5, SH3GL1, SH3PXD2A, SH3PXD2B, SHANK2, SHANK3, SHB, SHH, SHISA3, SHKBP1, SHOX2, SIGLEC15, SIM2, SIPA1L3, SLA, SLAMF6, SLC12A4, SLC13A4, SLC13A5, SLC15A5, SLC16A7, SLC17A9, SLC22A12, SLC22A13, SLC22A23, SLC23A2, SLC25A1, SLC25A10, SLC25A13, SLC25A18, SLC25A24, SLC25A26, SLC25A37, SLC25A4, SLC25A42, SLC25A47, SLC26A6, SLC29A3, SLC2A5, SLC2A7, SLC30A2, SLC38A2, SLC38A3, SLC38A6, SLC39A11, SLC39A3, SLC39A5, SLC41A2, SLC44A2, SLC47A1, SLC49A3, SLC51A, SLC51B, SLC52A3, SLC5A7, SLC6A1, SLC6A13, SLC6A2, SLC6A5, SLC71A2, SLC8A1, SLC8B1, SLC9A3, SLC9D1, SLCO3A1, SLMAP, SMAD3, SMARCA4, SMARCAD1, SMCO4, SMG9, SMIM20, SMIM28, SMIM33, SMIM39, SMOC1, SMOC2, SNAI1, SNAI2, SNCG, SND1, SNN, SNRPA, SNTG1, SNTN, SNX20, SNX29, SNX8, SOD3, SORCS2, SORL1, SOX13, SOX6, SOX7, SP100, SP4, SPACA9, SPAG7, SPAST, SPATA12, SPATA13, SPATA2, SPATA31G1, SPATA31H1, SPATS2, SPECC1, SPINT2, SPIRE2, SPMAP2, SPN, SPOCD1, SPON1, SPPL2B, SPRY1, SPSB4, SPTBN4, SQSTM1, SRC, SREBF1, SRP68, SRRM3, SSBP3, SSC5D, ST14, ST18, ST3GAL1, ST3GAL2, ST8SIA5, STAB1, STAT5A, STAT5B, STEAP1B, STEAP3, STK10, STK11, STK24, STK35, STK40, STOX2, STX2, STX8, STXBP4, STYXL2, SUGP1, SULF1, SUMO3, SUPT5H, SUSD3, SYF2, SYNE3, SYNJ2, SYT1, SYTL1, TAB1, TACC2, TACC3, TACSTD2, TAF8, TAFA2, TAFA5, TANC1, TAX1BP1, TBC1D1, TBC1D14, TBC1D16, TBC1D20, TBC1D21, TBC1D22A, TBC1D24, TBC1D5, TBCD, TBX1, TBXA2R, TCERG1, TCF15, TCF3, TCF7L2, TCIRG1, TEAD1, TECR, TEKT5, TENM4, TENT5A, TESMIN, TEX29, TEX44, TFAP2C, TFCP2L1, TFDP1, TFF2, TGM7, THAP12, THEM6, THSD1, THSD7B, TIAM1, TICAM1, TIGD4, TIMM44, TIMP3, TJP3, TLN2, TLR5, TMCC2, TMEM108, TMEM119, TMEM120B, TMEM132B, TMEM132C, TMEM143, TMEM171, TMEM175, TMEM184B, TMEM185B, TMEM259, TMEM270, TMEM271, TMEM53, TMEM63A, TMPRSS2, TMPRSS5, TMPRSS6, TMPRSS9, TMTC2, TMTC4, TNFRSF11A, TNFRSF1B, TNFRSF25, TNFSF11, TNFSF9, TNIK, TNIP1, TNIP2, TNPO3, TNRC18, TNRC6B, TNRC6C, TNS3, TOGARAM2, TOP1MT, TOX2, TP53RK, TPRG1, TPRN, TRABD2B, TRAF1, TRAPPC10, TRAPPC9, TRARG1, TRIM45, TRIM62, TRIO, TRIP12, TRMT10B, TRMT11, TRNT1, TRPM2, TRPM4, TRPM5, TRPV1, TRPV2, TRRAP, TSC2, TSGA10, TSKU, TSLP, TSNAXIP1, TTC17, TTC28, TTC38, TTC7B, TTLL11, TTYH2, TTYH3, TULP1, TULP4, TYK2, TYRO3, TYW1, TYW1B, UBASH3B, UBE2J2, UBE2K, UBE2QL1, UBIAD1, UBR4, ULK1, UNC13C, UNC5D, UNC93B1, UNK, UNKL, UPB1, UPK3A, URB2, UROC1, USP10, USP13, USP31, USP36, USP42, USP6NL, UTP20, UTRN, VASH2, VDAC3, VHL, VMA22, VPS13B, VPS13D, VPS37A, VPS4A, VPS51, VRTN, VSX1, VTI1A, VWA1, VWA3B, VWA8, VWF, WASF1, WDPCP, WDR27, WDR37, WDR45B, WDR49, WDR5, WDR86, WDR88, WDSUB1, WIPI2, WNK1, WNT4, WNT7B, WRAP53, WRNIP1, WTIP, WWTR1, XKR5, XKR6, XPO6, XPR1, XXYLT1, XYLT1, ZAN, ZAR1, ZBBX, ZBED4, ZBED8L, ZBTB17, ZBTB20, ZBTB21, ZBTB41, ZBTB46, ZBTB7C, ZBTB8B, ZC3H12A, ZC3H12C, ZC3H12D, ZC3H18, ZC3H4, ZC3H7B, ZCCHC14, ZCRB1, ZDHHC1, ZDHHC14, ZEB1, ZFHX3, ZFPM1, ZFR2, ZFYVE16, ZFYVE28, ZHX2, ZIC4, ZNF316, ZNF331, ZNF343, ZNF362, ZNF366, ZNF423, ZNF438, ZNF469, ZNF500, ZNF512, ZNF512B, ZNF516, ZNF536, ZNF541, ZNF543, ZNF557, ZNF574, ZNF618, ZNF638, ZNF648, ZNF689, ZNF691, ZNF704, ZNF71, ZNF76, ZNF768, ZNF77, ZNF786, ZNF787, ZNF831, ZNF835, ZNF853, ZSCAN10, ZSCAN18, ZSWIM4, ZSWIM5

Column: 41467_2025_58159_MOESM18_ESM.xlsx-Sheet1-Unnamed_1
Genes (1025): A2M, ABCA13, ACADL, ACSS1, ACVR1, ADAM17, ADAM9, ADAMTS1, ADAMTS12, ADAMTS14, ADAMTS15, ADAMTS17, ADAMTS9, ADAMTSL1, ADCY10, ADCY9, ADGRL2, ADPRH, AFF1, AFF3, AFG2A, AGAP1, AGPAT4, AHDC1, AHI1, AHNAK, AKAP19, AKNA, ALAS1, ALOX15, ALOX5AP, ALPK2, AMBP, AMDHD1, ANKHD1, ANKRD13C, ANKRD24, ANKRD27, ANKRD30BL, ANKRD33B, ANKRD35, ANKRD42, ANKRD50, ANO2, ANP32B, ANPEP, ANTXR1, ANXA10, AOPEP, AP2B1, AP3M1, APAF1, APBA1, APOBEC3D, APOBEC3G, AQP11, AQP3, ARG1, ARHGAP20, ARHGAP8, ARHGEF18, ARHGEF38, ARID2, ARL11, ARL4A, ARL4C, ARSJ, ASAP1, ASB13, ASB3, ASB5, ASB7, ASCC2, ASF1A, ASPRV1, ATF1, ATG16L1, ATL2, ATP10A, ATP12A, ATP1B3, ATP2C2, ATP5F1A, ATP5F1C, ATP6V1A, ATP9B, ATPSCKMT, ATXN10, AUTS2, B3GAT2, B4GALT3, BACE1, BARHL1, BCAM, BCAP29, BCAS3, BECN2, BEND7, BHLHE41, BID, BIRC3, BOLA3, BPIFC, BPNT1, BRDT, BRINP1, BTF3L4, BTG3, C10orf62, C16orf82, C16orf95, C19orf12, C1QTNF2, C20orf203, C2orf76, C3orf49, C6orf120, C7orf33, C8orf44-SGK3, CAAP1, CABS1, CACNA1A, CACNG2, CACNG4, CADPS2, CALML5, CAMSAP1, CARMIL1, CATSPER3, CBX7, CCDC178, CCDC28A, CCDC71L, CCNE2, CCSER1, CCT4, CD109, CD160, CD300E, CD300LG, CD34, CD40, CDADC1, CDC14B, CDC42EP4, CDH4, CDHR3, CDK18, CDK19, CDKL2, CDKL4, CDKN3, CDS1, CDYL, CEACAM19, CELA2A, CELA2B, CENPN, CENPO, CEP112, CEP126, CEP162, CEP97, CER1, CERK, CERS5, CERT1, CETP, CFAP299, CFAP77, CHD1L, CHN1, CHRM3, CHST11, CHST3, CHSY1, CIROZ, CLHC1, CLK4, CLMN, CLPSL2, CMTM6, CMTM8, CMTR1, CNBD1, CNGB1, CNNM2, CNST, CNTLN, CNTN3, CNTNAP2, CNTNAP5, COBL, COL16A1, COL22A1, COL4A1, COL4A3, COL4A4, COL6A1, COL6A6, COMMD2, COMMD6, COPS5, CORO2B, COX10, CPHXL2, CRTC3, CSF1R, CSGALNACT1, CSMD3, CSNK1A1, CSNK2A2IP, CSRP1, CTBP2, CTNNA2, CTNNA3, CTNND2, CUBN, CUEDC2, CUL3, CUX1, CYB5R3, CYBRD1, CYP26B1, CYP2S1, CYP4X1, CYTH3, DAPK1, DBR1, DCAF10, DCC, DDB1, DDIT4, DDX1, DDX19A, DEFB110, DEUP1, DFFB, DGKB, DGKD, DHCR7, DHFR, DHODH, DHRS9, DHX57, DIPK1C, DKK1, DLG1, DLG2, DLGAP4, DLX1, DNAAF2, DNAH8, DNAJB6, DNAJC1, DOCK1, DOCK4, DOP1B, DPP10, DPP6, DPY19L4, DRC1, E2F7, ECHDC3, EDARADD, EDN1, EEF2K, EFCAB13, EFL1, EFNA5, EGLN3, EIF2AK3, ELK3, EMG1, EMSY, EMX2, ENDOV, ENTPD6, EPB41L3, EPC2, EPG5, EPHA5, EPRS1, EPSTI1, ERCC5, ERCC6L2, ERG, ERH, ERP44, ESRRG, ETFBKMT, ETHE1, ETV5, EVC2, EXOC1, EXOC2, EXOC4, EXT1, EYA1, FAIM2, FAM114A1, FAM193A, FAM193B, FAM227A, FAM229B, FAM25A, FAM47E, FANCA, FANCM, FARP2, FASLG, FBLN7, FBN3, FBP1, FBXL7, FER, FER1L5, FGD3, FGD4, FGF12, FGFR2, FGGY, FHOD3, FLNB, FMN2, FOSB, FOXN4, FREM2, FRMD3, FRMD4B, FSAF1, FSD1L, FUBP3, FXYD7, GABRP, GABRR3, GAD2, GALNT17, GALNT6, GALNTL6, GAN, GARIN6, GBP5, GDF11, GDF7, GFAP, GFRA2, GGCT, GGT7, GJA1, GJB6, GK5, GLCCI1, GLIS1, GLT1D1, GLT6D1, GLUD1, GMEB2, GNA12, GNAQ, GNB4, GNG7, GOLGA8B, GOLM1, GOSR1, GPBP1, GPD2, GPHN, GPR156, GPR157, GPR55, GPR85, GPRIN2, GPRIN3, GRAMD2A, GRIK4, GRIN2A, GRIP1, GRK5, GRM4, GRM8, GTF2A1, GTF3C1, HCN1, HDAC3, HERC3, HIF1AN, HIGD1C, HINT1, HIPK2, HIVEP3, HMCN2, HS3ST2, HSCB, HSD17B4, HSPB8, HTR7, IDI1, IDI2, IFT43, IFT54, IFT81, IGFL4, IGHMBP2, IL15, IL21R, IMMP1L, INPP4B, INTS12, INTS2, INTU, IPCEF1, IPO7, IPPK, IQGAP3, IRAK1BP1, IREB2, IRF2, ISCA1, ITGAE, ITIH5, ITPRIPL2, IWS1, JAKMIP3, JCAD, JMJD1C, JPH3, KALRN, KAT6B, KCNA6, KCNG1, KCNH5, KCNH8, KCNMB3, KCNV1, KCTD14, KDM2A, KDM4C, KIAA0040, KIAA0586, KIAA1328, KIAA1671, KIF13A, KIF13B, KIF17, KLF3, KLHL5, KRT13, LAMA2, LAPTM5, LARS2, LATS1, LCE5A, LCORL, LDHB, LHFPL2, LIAT1, LIG4, LIPC, LLPH, LNP1, LONP2, LOXL2, LPAR6, LPCAT2, LPIN1, LRIF1, LRP2, LRPPRC, LRRC1, LRRC15, LRRC20, LRRCC1, LRRK1, LSAMP, LTBP1, LUZP2, LYPD5, MACROD2, MADD, MAFF, MAL, MALRD1, MAML2, MAP2, MAP2K4, MAP2K5, MAP3K20, MAP7, MARCHF7, MATCAP2, MATN1, MB, MB21D2, MBD3L1, MBD5, MC5R, MCF2L2, MCHR2, MCM8, MDGA2, MDH1, MEF2C, MEX3C, MGAT4C, MGMT, MINDY3, MIOS, MIPEP, MKLN1, MKX, MLEC, MMAB, MMRN1, MOCS2, MON1B, MOV10L1, MPDZ, MPO, MRGPRD, MROH1, MRPL30, MRPL37, MRTFB, MS4A18, MSH2, MSI2, MSRA, MSS51, MT1X, MTBP, MTMR12, MTMR3, MTMR6, MTRF1L, MTSS1, MUC16, MUSK, MYBL1, MYBPHL, MYL10, MYO3A, MYO3B, MYO9B, NAA40, NAAA, NAALAD2, NADSYN1, NAF1, NAGA, NAGK, NALCN, NAMPT, NCAM2, NCK1, NDC1, NDRG4, NDUFA8, NDUFB9, NEBL, NECAB1, NEFL, NEIL2, NEK11, NETO1, NETO2, NEUROG2, NFAT5, NFXL1, NIM1K, NIPA2, NIPAL4, NIT1, NKAIN2, NLGN1, NLRC5, NLRP8, NMNAT2, NOL12, NOL7, NOSIP, NOVA1, NOX3, NPBWR1, NR1I2, NREP, NRG1, NRG3, NRN1, NRXN3, NSUN7, NTM, NTN1, NTRK3, NUAK2, NUDT7, NUP205, NUP210, NXNL2, NXPH1, OAT, OCIAD2, OGDH, OLFM1, OMD, OPCML, OR1I1, OR4S1, OR6B2, OR8B3, ORC5, OSBPL11, OSBPL9, OSMR, OTOF, OTULIN, P2RX3, P3H2, PABPC1L, PACC1, PAG1, PAIP2B, PALD1, PAPOLA, PAPSS1, PARD3B, PARVA, PBX3, PCDH1, PCNT, PCYT1A, PDCD6IP, PDE4B, PDE7B, PDGFRL, PDHX, PDIA4, PDLIM3, PDLIM5, PDZD8, PEX14, PFN4, PGAP1, PGLYRP2, PGM2, PGRMC2, PHF5A, PHLPP1, PIEZO2, PINLYP, PITPNM3, PJA2, PKP1, PLA2G12A, PLA2G2A, PLAC8, PLCE1, PLCL1, PLPBP, PLXDC1, PLXDC2, PNLIP, PNO1, POC5, POMGNT1, POT1, POU4F3, POU5F2, PPARGC1B, PPIL6, PPP1R14A, PPP4R1, PRDM10, PRELP, PREPL, PRKACB, PRKAG2, PRKAR1B, PRKCA, PRKDC, PRKG1, PRKN, PRMT7, PRND, PROKR1, PRPH2, PRR5-ARHGAP8, PRSS38, PSMA3, PSMC4, PSMC6, PSMD7, PSMD8, PTBP2, PTER, PTF1A, PTGES2, PTH1R, PTHLH, PTPN14, PTPN23, PTPRA, PTPRG, PTPRM, PTPRN2, PTTG1IP, PTTG1IP2, PXDN, PYGB, RAB11FIP4, RAB27A, RAB31, RABEP1, RAD51B, RAD52, RAD54B, RANBP17, RANBP9, RAP1GAP2, RAP1GDS1, RAPH1, RASAL2, RASGEF1B, RASGEF1C, RBFOX1, RBFOX3, RBM27, RBM33, RBM47, RBM6, RBM7, RCAN2, RCBTB1, RCBTB2, RELN, RERE, RFX2, RGS18, RGS3, RIT2, RLBP1, RMC1, RMI2, RNF112, RNF113B, RNF125, RNF138, RNF157, RNF17, RNF212B, RNF213, ROBO1, ROBO2, ROCK1, ROMO1, RP1, RP1L1, RPAP2, RPRD1A, RPS6KA2, RPTOR, RPUSD2, RRM1, RSPH3, RSPH4A, RSRC1, RSU1, RUBCNL, RUNX1T1, RUNX2, RXFP1, RXRA, SACK1B, SACK1F, SALL1, SAMTOR, SARDH, SAXO1, SCARB2, SCLT1, SCLY, SDAD1, SDK1, SDK2, SEC23IP, SEC62, SEC63, SECISBP2L, SELL, SEMA3C, SEMA4D, SEMA6D, SENP5, SEPHS2, SEPSECS, SETD2, SF3B5, SFSWAP, SFTPB, SGK2, SH3BP4, SH3PXD2B, SHANK2, SHISA3, SHISAL2A, SHQ1, SIX4, SKAP1, SLC10A6, SLC16A7, SLC22A23, SLC25A24, SLC26A3, SLC29A3, SLC2A7, SLC30A2, SLC35F2, SLC36A4, SLC38A9, SLC47A1, SLC4A11, SLC4A7, SLC52A3, SLC5A7, SLIT3, SMAD3, SMARCA5, SMIM39, SNCA, SND1, SNRPN, SNTG1, SNX29, SOCS6, SORBS2, SORCS1, SOX13, SOX7, SP100, SP4, SPAG1, SPAG16, SPECC1, SPESP1, SPG21, SPINT2, SPOPL, SPPL3, SPRY2, SPRY4, SRFBP1, SRGAP1, SSBP2, SSMEM1, ST3GAL1, ST3GAL5, STEAP3, STIM1, STK10, STK38, STK39, STRADB, STRIP2, STT3B, STX8, STXBP5, STXBP5L, STYXL2, SULF1, SUSD3, SYBU, SYF2, SYN3, SYPL1, SYT1, SYT14, TACC2, TAFA1, TAGLN2, TASOR, TAX1BP1, TBC1D14, TBC1D21, TBC1D22A, TBC1D30, TBPL2, TCF3, TCF7, TCF7L2, TDRD7, TEAD2, TEKT2, TENM2, TENM4, TENT2, TENT5A, TFF2, TGFA, THADA, THRB, THSD7B, TIMMDC1, TLK1, TLR5, TMBIM4, TMCO2, TMEM117, TMEM119, TMEM169, TMEM17, TMEM170A, TMEM217, TMEM74, TMIGD3, TMOD4, TMPRSS2, TMPRSS5, TMPRSS6, TMTC2, TMX4, TNFSF10, TNFSF11, TNRC6C, TNS3, TOGARAM2, TOR3A, TOX2, TPRG1, TRAPPC10, TRHR, TRIL, TRIM45, TRIP12, TRNT1, TRPV2, TRRAP, TSTD2, TTC17, TTC28, TTLL3, TTLL7, TVP23A, TXNDC16, UBE2D1, UBE2V2, UBR4, UBXN7, UEVLD, UHMK1, UNC13B, USH2A, USP1, USP31, USP46, USP6NL, USPL1, UTP20, UTRN, UTS2B, VASH2, VAV3, VDAC3, VPS13D, VPS26C, VWA3B, VWA8, WASF3, WDPCP, WDR49, WDR64, WDR86, WDSUB1, WIPF3, WNT4, WWC1, WWOX, XPO5, YARS2, ZBED8L, ZBTB14, ZBTB41, ZC3H12A, ZC3H12C, ZDHHC14, ZFHX3, ZFP30, ZFPM2, ZFYVE28, ZFYVE9, ZHX2, ZNF133, ZNF14, ZNF233, ZNF26, ZNF280D, ZNF322, ZNF343, ZNF366, ZNF454, ZNF460, ZNF468, ZNF474, ZNF493, ZNF510, ZNF518B, ZNF519, ZNF529, ZNF536, ZNF541, ZNF543, ZNF576, ZNF626, ZNF669, ZNF675, ZNF691, ZNF729, ZNF76, ZNF770, ZNF808, ZNF860, ZNF883, ZNRF1, ZP4, ZPLD1, ZSWIM6
